Paper: PMC10922842
Gene lists read by software from the paper's tables and supplementary files (Rummagene). Names were converted to human gene symbols, whatever the organism studied; row order is not kept.

Column: v319.xml-Table_2-Gene
Genes (20): ACLY ACTB G6PC3 G6PD H6PD HK2 HK3 IDH1 IRF4 LDHA LDHB LDLR OPA1 PKM PPARGC1B SDHA SIRT1 SIRT3 SOD2 TXNIP
